Paper: PMC10726907
Source: Rummagene, which extracts columns of genes from supplementary tables. Genes are given as human symbols even where the study used another organism, and not in the table's order.

Column: BRB3-13-e3305.nxml--Genes
Caption: used as an internal control. Primers were designed using the Primer 3 software (Table **1**)  The primers used in this studyGAPDHc‐fosFos‐BNPAS4Egr‐1BDNFSIK1SIK2SIK3
Genes (6): NPAS4 SIK3 BDNF SIK2 SIK1 GAPDH
